Source: Rummagene, which extracts columns of genes from supplementary tables. Genes are given as human symbols even where the study used another organism, and not in the table's order.

Genes (5): DDIT3, RNASE3, SDC1, CD68, HSPA5
Column: LIO2-6-1256-s001.docx-2-Antibody
Caption: the subjects' characteristics and the sensitization patterns in atopic subjects are summarized in Table **E1**  Table E1 Demographic characteristics of enrolled subjects Table E2 Sensitization patterns in atopic subjects in the expression study, n (%) Table E3 Primary antibodies used in immunohistochemistry Table E4 Primers used in quantitative PCR analysis Table E5 Primary antibodies used in western blotting Figure E1 (A) The mRNA expression of GRP78 in inferior turbinate tissues in whole subjects and those with smoking exposure in both control and AR groups. (B) The mRNA expression of GRP78 in inferior turbinate tissues in patients with AR, and nonatopic and atopic control subjects. AR, allergic rhinitis; GRP78, 78‐kDa glucose‐regulated protein. Figure E2 (A) The mRNA expression of CHOP in inferior turbinate tissues in whole subjects and those with smoking exposure in both control and AR groups. (B) The mRNA expression of CHOP in inferior turbinate tissues in patients with AR, and nonatopic and atopic control subjects. AR, allergic rhinitis; CHOP, C/EBP homologous protein  Click here for additional data file

Paper: PMC8665478
